Paper: PMC7163208
Source: Rummagene, which extracts columns of genes from supplementary tables. Genes are given as human symbols even where the study used another organism, and not in the table's order.

Column: jbm-7-2-e131.nxml--Antibody
Genes (8): CD8A, NCAM1, IL7R, CTLA4, IL4, CD4, TNFRSF18, CD19
